Gene lists read by software from the paper's tables and supplementary files (Rummagene). Names were converted to human gene symbols, whatever the organism studied; row order is not kept.

Genes (163): ACTB, ACTBL2, ACTN1, ACTN4, AHNAK, ANXA2, AP2A1, AP2B1, AP2M1, ATP1A1, ATP2A2, ATP5F1A, ATP5F1B, BUB3, CALD1, CAPZA1, CAPZB, CCN2, CFL1, CKAP4, CLTC, CNP, COPA, CORO1B, CORO1C, DBN1, DDX17, DDX3X, DDX5, DHX9, DNAJA1, DOCK7, DYNC1H1, EEF1G, EEF2, EIF2S1, EIF4G1, EPRS1, FBL, FLNA, FLNB, FLNC, FSCN1, G3BP1, GAPDH, GNAI2, GSN, HNRNPA0, HNRNPA1, HNRNPA2B1, HNRNPAB, HNRNPD, HNRNPK, HNRNPM, HNRNPR, HSP90B1, HSPA5, HSPA8, HSPB1, HSPD1, ILF2, IQGAP1, KRT1, KRT10, KRT2, KRT5, LGALS1, LIMA1, LRRC59, MACF1, MCM3, MCM5, MCM7, MDN1, MYH10, MYH14, MYH9, MYL6, MYLK, MYO1B, MYO1C, NAT10, NES, NONO, NPM1, NRP1, NSUN2, NUCLEOLIN, P4HB, PABPC1, PALM2AKAP2, PCBP2, PDIA3, PDIA6, PGAM5, PHB1, PHB2, PPP1R9B, PRMT5, PSMD2, PURB, PXDN, RAB5C, RACK1, RBM3, RPL10A, RPL12, RPL14, RPL18, RPL24, RPL27A, RPL29, RPL3, RPL31, RPL34, RPL4, RPL5, RPL7, RPL8, RPLP0, RPS10, RPS19, RPS2, RPS3, RPS3A, RPS5, RPS8, RRBP1, RUVBL1, RUVBL2, SEMA7A, SERBP1, SF3B1, SFPQ, SIPA1, SLC1A5, SLC25A3, SLC25A5, SLC7A5, SMC2, SMCHD1, SND1, SNTB2, SPECC1L, SPTAN1, SPTBN1, TARDBP, TJP1, TLN1, TMEM43, TMOD3, TNPO1, TPM1, TPM2, TPM3, TUBB, TUBB4B, TUBB6, TUFM, U2AF1, VDAC1, VIM, YBX1
Column: JEM_20211637_TableS1.xlsx-Sheet1-Supplementary_Table_1
Caption: with antibodies against talin, integrin, or RIAM (Fig. 1 B). In a proteomic analysis (**Table S1**)  describes the proteomic analysis of the purified MIT complex  Click here for additional data file

Paper: PMC9247717
